Paper: PMC5913261
Source: Rummagene, which extracts columns of genes from supplementary tables. Genes are given as human symbols even where the study used another organism, and not in the table's order.

Column: 41598_2018_Article_24667.nxml--Genes
Caption: and down several times to ensure complete lysis and collected for RNA isolation. Chloroform (**2**)  List of primer sequences used for qPCRGAPDHProfilinFAKVCLVEGFFGFIL8
Genes (5): CXCL8, GAPDH, PTK2, VCL, VEGFA
